Paper: PMC11696850
Gene lists read by software from the paper's tables and supplementary files (Rummagene). Names were converted to human gene symbols, whatever the organism studied; row order is not kept.

Column: mmc2.xlsx-OxPAPC_vs_PAPC_enriched-Gene_Names
Genes (136): SMPD1 CES1 NIF3L1 CFHR1 ATRN MACF1 WWC3 TLN1 ST13 CDH13 CAND1 IGLL1 HLA-A KIF2A RB1CC1 EFEMP1 RAB11A APOA2 CLIC1 GPLD1 HLA-B PGLYRP2 LDHB PLA2G7 CPN1 B2M CFH ARF1 C5 APOC1 ANKRD26 TFRC TTR LIPG C1orf56 KNG1 ANTXR1 UGT2B7 SHBG CPB2 NUCB1 LPA PROC APOA1 CDH5 APCS AMBP CDHR5 TNN BCHE COLEC11 HBB F10 CD5L MTTP SERPINA6 APOA4 SERPINF2 KLKB1 COLEC10 ITIH3 APOD APMAP PLXDC1 TGFBI HPR INHBC FCN3 CNDP1 MST1 F7 APOH LCAT COL6A3 OAF LDHA MBL2 OLFM1 MASP2 VTN LBP THBS1 IGFALS LCP1 CPQ F11 F13B FBLN7 DEFA1 PON1 TKFC RAB10 MAN2A1 DBH BLVRB A2M SAA2 COMP SELP FAP GPD1 PLG MMRN2 CETP TYMP CFHR3 THBS4 TSKU ITIH2 BPNT2 PTGDS PON3 ADGRG6 P4HB SPARCL1 APOL1 SERPINA11 SOD3 SERPINA10 KPNB1 LGALS1 CFB PZP MAN1A1 SERPINC1 SAA1 SELL VCAM1 APOM ANGPTL3 MASP1 APOA5 LIPC HSP90B1 FBLN1 F9

Column: mmc2.xlsx-OxPAPC_-_PAPC_Urea-Gene_name
Genes (300): A2ML1 C9 PROC CFI GC RAP1B VCL C4BPA CDH5 CFHR4 PZP LUM B2M TFRC ITGAM PSMA6 AHCY COLEC10 F2 GLIPR2 SHBG ORM1 KIF2A ADGRG6 GNB1 HSPA2 CAPN1 PLBD1 C1R TGFBI CNDP1 PEPD PCYOX1 CPB2 C1QC PON3 C8B APOD C4A CFB CD5L HBD SMC3 GGT5 FN1 SERPINA7 ANKRD26 FCN3 PPBP CPN1 ZG16B C2 JCHAIN LCAT PCSK9 HLA-A ITGB2 C4B FAP F10 RB1CC1 KLKB1 TYMP MUC12 COL6A3 EFEMP1 PLXDC2 IGLL1 ATRN F7 FBLN1 TFPI PARK7 F9 SFTPB PROS1 CA6 LBP SERPING1 HP ANGPTL3 RPSA SAA4 CAPNS2 PCOLCE C4BPB CFH GPX3 S100A14 MPO CFHR5 SERPINA5 ANTXR1 CFHR3 C6 ANG IL36G TSKU ANTXR2 APOM HBA1 SERPINA10 F13A1 STOM CD209 HLA-B CFP PGLYRP2 CP APCS C1QB SERPINA3 APOH NOTCH3 OAF CLU SYNM MMRN2 CNKSR2 HPX FAM178B SHH FCN2 INHBC ITIH4 THBS1 ITIH3 PLG LRRC15 PROCR MASP2 APOA5 PIGR A1BG CD14 SERPINA6 ALOX12B LIPG SELL RPN2 PSMB2 VTN ATP5F1B MACF1 APOA4 PSMA2 SERPINF1 TTR FGB HSPA8 FGA IGL APOF TKFC FETUB AHSG C1S MAN1A1 CES1 LGALS1 PSMA7 RBP4 PTGDS QSOX1 FABP1 C3 SERPINF2 MAN2A1 COMP AGT PON1 SPP2 BTD F12 MASP1 SERPINA11 C8A APOA1 SMPD1 C1QA C1orf56 IL37 SERPINC1 AFM CDH13 TLN1 FARP1 APMAP IGFALS BCHE CFHR1 TF COLEC11 NUCB1 LGALS3BP PF4 LIPC CRP WWC3 DBH VWF AMBP APOC4 SAA1 HSP90AA1 CETP SAA2 KPLCE BSG PRG4 DSG2 BPIFA1 KNG1 SERPINB8 DPP4 TNN APOC1 KPNB1 F13B GPD1 MST1 SERPINA4 FCN1 CPN2 CD44 SERPIND1 ALB C5 SERPINA1 APOC3 ORM2 APOE CRTAC1 HARS1 ST13 DSC3 UGT2B7 ITIH1 F11 ENO1 APOA2 BLVRB CAND1 CCSER1 RAB7A HRG S100A8 CLEC3B ITLN1 C8G SNED1 MADCAM1 IHH SOD3 GPLD1 ARSG SELENOP APOC2 VAT1 ITIH2 PLTP PODXL C1RL THBS4 CDH6 HBB CFHR2 F5 RAB10 PLA2G12B SELE FGG APOL1 A2M HGFAC SPARCL1 FLNB HABP2 CST3 TPM3 PLXDC1 BPNT2 ECM1 NEU2 CD248 MBL2 ADIPOQ GSN IGFBP3 LRG1 PKM CAMP C7 VCAM1 MTTP NIF3L1 LPA ITGA11 HPR OLFM1

Column: mmc2.xlsx-OxPAPC_-_PAPC_CHAPS-Gene_name
Genes (244): CFHR4 C1QB VAT1 COLEC11 CPB2 LUM AMBP PROCR DPYD C7 APOM THBS4 C5 SAA1 SPARCL1 SERPINA6 SELENOP TSKU HPX C6 TNN ITIH1 CFHR2 SELP VTN LCN2 ITIH2 PODXL CES1 FETUB C1QC IGL FCN1 C1RL SOD3 MTTP SHH SCGB1D2 THBS1 EFEMP1 DBH MMRN2 C3 SERPINC1 C1orf56 RAB10 AFM JCHAIN TYMP C4BPB APOH MASP2 DSG2 COLEC10 PLTP TFPI VCAM1 CLEC3B FBLN7 GSN MBL2 CLIC1 C8G NOTCH3 CDHR5 SERPIND1 A1BG PLA2G12B TLN1 B2M MST1 FGFBP2 CETP CNDP1 OLFM1 HP FBLN1 RPN1 KNG1 STOM INHBC HPR ITGA2 F13A1 PZP MACF1 CAND1 CD5L NIF3L1 APCS PROS1 FAP HLA-B GPD1 SFTPB CFB GNB1 RAP1B CPQ CFI F9 BPIFA1 LIPC GGT5 SERPINF1 LBP ATRN SMC3 WWC3 F10 ITGB1 ANKRD26 SPP2 ITIH3 PON3 ADGRG6 QSOX1 SELL FARP1 PSAP IGFALS IHH HABP2 MADCAM1 IL37 CPN2 GLIPR2 PCOLCE FCN3 TFRC F7 SAA2 UGT2B7 IGLL1 SNED1 PLXDC2 ARSG ECM1 HBD CD44 LGALS1 SERPINA7 PLA2G7 SERPINA10 BTD SERPINA11 SHBG LDHB BCHE C4B SMPD1 HLA-A FABP1 FAM178B ANGPTL3 BPIFB1 RNASE7 BSG SERPINA3 CP C4BPA CFH PCYOX1 F11 NUCB1 CFHR1 PTGDS PROC TKFC ITGB2 LPA APOC2 C2 APOB APOL1 ITGA11 ANTXR1 APOA5 C1QA APMAP C4A BPNT2 OAF MAN2A1 PON1 CD209 APOA1 BLVRB CFP TGFBI PGK1 GPLD1 PM20D1 HRG F13B SERPINA5 CCSER1 ITIH4 LGALS3BP CRTAC1 APOA2 P4HB IGFBP3 SAA4 KIF2A SELE MAN1A1 ADIPOQ TTR SERPINF2 HBB SERPINA4 C9 ST13 DPP4 ITGAM PCSK9 VWF PLXDC1 FCN2 ITLN1 LCAT APOD PGLYRP2 MASP1 C8B ANTXR2 ANPEP APOA4 LIPG ORM2 AGT CPN1 MUC12 COL6A3 USP7 CD14 CD248 COMP A2M SERPINA1 KPNB1 CTSV CFHR3

Column: mmc2.xlsx-OxPAPC_-_PAPC_SDS-Gene_name
Genes (196): IGFBP3 LIPG CLIC1 PCSK9 CTSV CDH6 MAN1A1 CA6 KPNB1 FARP1 IGFALS CCSER1 CAND1 FBLN1 C4A LCN2 CFHR1 APOE SELENOP APMAP MST1 CD209 C1orf56 CRTAC1 LIPC APOF DBH HLA-B GNB1 SAA2 LCAT APOA5 APOL1 FGFBP2 ANTXR1 BPIFA1 CD44 LGALS1 APOM SERPINA5 FABP1 RAB7A APOC3 APOA1 RPN2 PCOLCE CDHR5 SELE TLN1 SERPINA1 SELP LGALS3BP SNED1 SAA4 PODXL SMC3 KLKB1 CDH13 ANKRD26 BCHE THBS1 CLEC3B TYMP ATP5F1A GPD1 COPB2 HPR PZP HSP90B1 MASP1 ANGPTL3 SHH HRG TGFBI STOM F13A1 PLA2G12B FBLN7 PON1 ADIPOQ TFRC C2 GPNMB ITGA11 BPNT2 RAP1B CNKSR2 APOC4 SOD3 CD14 F5 BPIFB1 LUM RAB10 CLU COLEC11 FAP MAN2A1 FCN1 APOD LBP ITIH2 PROC P4HB SERPINA11 CAMP PON3 SAA1 S100A8 COLEC10 ADGRG6 SERPIND1 CES1 PLA2G7 AGT SFTPB SPP2 ANTXR2 HGFAC MYH9 NIF3L1 VDAC1 CD248 NUCB1 GM2A PROCR NOTCH3 IHH C3 ARSG EFEMP1 GLIPR2 TKFC C9 ITGB2 CNDP1 KNG1 PCYOX1 VTN PSMA2 TFPI MPO APOC1 DPP4 PLXDC2 CFHR2 F11 SERPINA4 PLTP IGLL1 SERPINF2 KIF2A UGT2B7 F10 MMRN2 OLFM1 BSG HLA-A FCN3 BLVRB COL6A3 PROS1 F7 SELL ITGA2 ST13 PM20D1 PPBP DSG2 TNN GGT5 FAM178B APOC2 SERPINF1 F9 C5 INHBC APOA2 QSOX1 TSKU PTGDS GPLD1 PSMB1 APOH CD5L SHBG OAF C4B MASP2 CPB2 APOA4 CETP APCS SPARCL1 APOB LPA

Column: mmc2.xlsx-Heparin-binding-T_Gene_name
Genes (339): ORM1 SERPINA3 MARCKS PKP1 SPP2 FCGBP OLFML3 APOC4 CCT4 HNRNPU DSC1 RNASE1 CAPN1 LIPC LBP TIMP1 APOL1 OLFML1 MBL2 PRSS1 CCL16 CFHR1 LGALS3BP AZGP1 FGB C1QC LDHA CRTAC1 BPIFB1 ECM1 CD14 LUM F7 PRG4 CALML5 HPSE LCP1 APOF SERPING1 GFRA2 ANG ATRN ADGRG6 KLKB1 MGP PZP PF4 PTPRB KNG1 PPIB CFI LYZ RAN ITIH3 TCP1 HPR S100A7 CCN2 COL6A3 SERPINF2 AHSG TTR IGF2 CHMP4B ELANE SERPINA10 C8G COL18A1 SERPINF1 F10 APOC2 TLN1 MASP2 SYNCRIP CHST3 C4BPA TFPI COLEC11 PGLYRP2 HRNR F12 GPX3 PIGR FCN1 DCD RARRES2 CFD PPIA LPA CFHR4 GLIPR2 CAVIN2 FLNC HSPA5 ITIH1 MGAT1 SERPINA6 PLA1A HTRA1 NOTUM PLG FGFR4 JUP NLRC5 LTBP1 PLA2G7 CASP14 SAA1 CPN1 FERMT3 LIMS1 HABP2 IGFBP5 ECM2 LOXL1 CFHR2 CORO1A S100A8 SERPINC1 ATF6B RNASE4 APOM HSP90B1 ADAMTSL4 VASP APMAP C1QA CTSD CAMP TNXB CCL14 APOE CCT6A PRSS3 PTGDS MINPP1 CTSS MMRN1 JCHAIN MPO CD5L VTN CPB2 FETUB CCT8 CDSN APOB FBN1 CSTA F2 WDR87 IGFBP7 THBS1 IGFBP4 IGFALS C1R FAM161B RAC1 OFD1 PCSK6 APOH ANXA2 CCL5 MMP9 CTSG SOD3 HBD APOC3 ABI3BP F5 AZU1 GSN GGH PLEK APOA5 CFH MST1 THBS4 FGG PON1 ILK THSD7A C4A ALB OAF ANGPTL6 TGM3 SERPINA4 C3 FLG2 IGDCC4 PTPRF F13B RBP4 HGFAC PRDX2 C1QTNF3 CFB SAA4 C8A F9 QSOX1 CFL1 COLEC10 PCOLCE YWHAE CALD1 ITIH2 APOD PIP4K2A MRM3 IGFBP2 SERPINA5 CDH13 CCT3 ITIH4 ADH4 FCN2 ENO1 SELENOP C8B ZSWIM9 PLTP H4C1 CST3 C6 FGA APP ADA2 APOA1 APCS HBA1 LRG1 ARG1 ACP5 SLPI CPN2 PROS1 FN1 SERPINA7 MSN SERPINE1 LECT2 STAB2 ORM2 HRG MYL1 CAP1 NRP1 TF PDIA3 CLEC3B GC C4BPB ADAMTS13 YWHAZ LCAT C9 HYOU1 CETP SERPIND1 CP PPBP MASP1 HBB CAT APOA2 C1S HPX A1BG FCN3 PAMR1 PIP C4B KPRP PTPRS CORO1C PCYOX1 APOA4 AMBP SNED1 FGFBP2 LDHB GPLD1 CDH5 AGT TGFB1 IGFBP6 AFM SERPINA1 TAGLN2 C7 CFHR5 IGF1 ALDOA TGFBI A2M EFEMP1 PKM CEMIP COL14A1 PLXDC2 KCTD12 C1QB CFP HP DSG1 CCL18 TMPRSS6 CNDP1 SLC4A1 C1orf56 C5 FBLN1 VCAN SPON1 F13A1 ANGPTL3 GAPDH PON3 ANPEP SELL DSP DMKN BLMH POSTN PROC CDH1 PCOLCE2 F11 C2 IGFBP3 CLU LPL SERPINB12 INHBC APOC1 LTF SERPINE2
